Paper: PMC9549729
Source: Rummagene, which extracts columns of genes from supplementary tables. Genes are given as human symbols even where the study used another organism, and not in the table's order.

Column: EMMM-14-e15859-s003.xlsx-Table_EV1-Unnamed_1
Caption: next‐generation sequencing (tNGS) to the 22 tumors using a panel of 756 genes (Table **EV1**)  Table EV1  Click here for additional data file
Genes (44): TP53 TET2 CYP2D6 ERBIN PCDH15 MAP3K13 MDN1 REV3L ANK3 ATAD2 FOXA1 IGF2R ATRX AFDN RAD54L KMT2C PDGFRB POLA1 PRX NSD1 PPP1R3A DOT1L KDM4A FAM135A NOTCH3 MAP3K4 APOB POLE SMARCAL1 FOXM1 TSC2 DMD ERCC2 PAX7 POLD1 ARHGAP35 KMT2B MUS81 MAP3K1 TPR NOTCH4 RB1 KMT2D SMARCAD1
